Gene lists read by software from the paper's tables and supplementary files (Rummagene). Names were converted to human gene symbols, whatever the organism studied; row order is not kept.

Genes (1203): ABCC1, ABCC5, ABHD10, ABHD4, ABI3BP, ABTB2, ACAT2, ACKR4, ACSL3, ACSL4, ACSL5, ACSS3, ACYP1, ADAM17, ADAMTS1, ADAMTS4, ADAMTS5, ADCY9, ADGRL4, ADH1B, ADH5, ADM, AFAP1, AFF4, AFG2B, AGFG1, AGTR1, AHNAK2, AHR, AJUBA, AKAP13, AKAP8L, AKAP9, AKT3, ALAS1, ALCAM, ALDH1A1, ALDH3A2, ALG2, ALPK2, AMOT, AMPD3, ANGPTL2, ANKAR, ANKLE2, ANKMY2, ANKRD50, APOBEC3G, APOL1, APOL2, APOL3, APOL6, APOO, APPL2, ARHGAP1, ARHGAP12, ARHGAP18, ARHGAP20, ARHGAP21, ARHGAP23, ARHGAP24, ARHGAP29, ARHGAP31, ARHGAP35, ARHGEF2, ARHGEF26, ARID4A, ARL13B, ARL17A, ARL4D, ARL5B, ARMC9, ARMCX1, ARRDC3, ARSJ, ARSK, ASAP1, ASAP2, ASXL3, ATF3, ATL1, ATOSA, ATP11C, ATP2B1, ATP8B1, AUH, B3GNT5, B4GALT1, B4GALT5, BACH1, BAG2, BAZ1A, BBLN, BCL10, BCL2, BCL2A1, BCL9, BCOR, BDKRB1, BDKRB2, BEST1, BHLHE41, BID, BIRC2, BIRC3, BLTP3A, BLZF1, BMAL2, BMP2, BMP2K, BMPER, BPGM, BTAF1, BTG1, BTG3, BTN2A1, BTN3A3, C18orf54, C1QTNF1, C1QTNF7, C21orf91, C2CD5, C3, C3orf80, C5orf15, C6orf132, C6orf62, CA5B, CACNB2, CADM1, CALHM2, CAMK1D, CAMK1G, CAMK2D, CAPRIN2, CARD6, CARHSP1, CASP10, CASP2, CASP3, CASP4, CASP7, CAT, CBLB, CBR3, CCDC50, CCDC71L, CCL1, CCL11, CCL13, CCL2, CCL20, CCL5, CCL7, CCL8, CCN2, CCN4, CCN5, CCND3, CCNJ, CCNL1, CCNT1, CCSER2, CD248, CD274, CD38, CD44, CD47, CD58, CD82, CD83, CDC14A, CDC42EP3, CDC42SE2, CDCA7L, CDH6, CDIN1, CDK12, CDK17, CDK6, CDKL1, CDKN2B, CEBPZ, CELF1, CEMIP2, CEP126, CEP162, CEP350, CEPT1, CFB, CFLAR, CGNL1, CH25H, CHD1, CHD9, CHI3L2, CHIC2, CHRM2, CHST11, CHST15, CILK1, CITED2, CKS2, CLDN1, CLDN11, CLEC2B, CLIC2, CLIC6, CMPK2, CNN2, COG3, COL3A1, COQ10B, COTL1, COXFA4L3, CPEB2, CPEB4, CPED1, CPNE8, CREB3L1, CREBRF, CRISPLD2, CROT, CRY1, CRYZ, CSF1, CSF3, CSRNP2, CSRP2, CTNNAL1, CTPS2, CTSS, CX3CL1, CXCL1, CXCL10, CXCL11, CXCL2, CXCL3, CXCL5, CXCL6, CXCL8, CYLD, CYP27B1, CYP2R1, CYP7A1, CYP7B1, DAPK2, DBT, DCBLD1, DCN, DCP1A, DCP1B, DCUN1D5, DDB2, DDX18, DDX21, DDX60, DDX60L, DENND2B, DENND4A, DENND5A, DGKE, DGKH, DGKI, DHRS3, DHX35, DHX36, DHX58, DIO2, DIP2C, DISP1, DKK1, DMXL2, DNAJA1, DNAJB5, DNAJB9, DNAJC3, DNASE2, DNMBP, DOCK10, DOCK11, DORIP1, DPY19L2, DPY19L4, DRAM1, DTX3L, DUSP1, DUSP16, DUSP5, DUSP6, EAF1, EBF1, EBLN2, EDA2R, EDEM3, EDNRB, EEF1AKMT3, EEF2K, EEIG2, EFNA4, EFNB1, EGFR, EGLN1, EGR1, EHBP1, EHD1, EIF1B, EIF2AK3, EIF5, ELF3, ELL, ELOVL7, EML4, EMP1, EMX2, ENC1, ENTPD7, EPG5, EPHB3, EPSTI1, ERAP1, ERAP2, EREG, ERN1, ERRFI1, ESPL1, ETF1, ETS1, ETV6, EXT1, EYA1, F3, FABP5, FAM111A, FAM171A2, FAM171B, FAM217B, FAM241A, FAS, FAT4, FAXDC2, FBLN1, FBN2, FBXL2, FBXL20, FBXO31, FGF10, FGF2, FGF5, FHL2, FHOD3, FICD, FIGN, FILIP1L, FLRT3, FLVCR2, FMNL3, FNDC3B, FOCAD, FOSL1, FOXC1, FOXL2, FOXP2, FRK, FRMD4A, FST, FSTL3, FUT8, FZD4, G0S2, G3BP1, GAB1, GABPB1, GABRA2, GARRE1, GAS1, GASK1B, GBP1, GBP2, GBP3, GBP4, GBP5, GBP7, GCC2, GCH1, GCLC, GCNT1, GEM, GFPT2, GJA1, GJD3, GK, GK5, GLCCI1, GLI3, GLT8D1, GLTP, GNL3, GNPDA2, GPD2, GPR135, GPR84, GPRC5A, GPRC5B, GPSM2, GPX8, GRIA3, GSAP, GTF2A1L, GTF2B, GTF2H5, GTPBP4, GUCY1A2, GUCY1B1, H1-4, H2AC13, H2AC15, H2AC6, H2AC8, H2BC5, H3-3B, HAS2, HBEGF, HDX, HECTD2, HECTD3, HECW2, HEG1, HELZ2, HERC1, HERC3, HERC5, HERC6, HIBCH, HIF1A, HIPK2, HIVEP1, HIVEP2, HIVEP3, HK2, HMGB2, HMGCS1, HNRNPC, HOXA10, HOXA11, HOXA13, HS3ST3A1, HS3ST3B1, HSD11B1, HSDL1, HSPA13, HSPA1A, HSPA1B, HSPA9, HSPB8, HSPH1, HTR2B, HYCC1, ICAM1, ICOSLG, ID3, IER3, IER5, IER5L, IFI30, IFI35, IFI44, IFI44L, IFI6, IFIH1, IFIT1, IFIT2, IFIT3, IFIT5, IFNAR1, IFNAR2, IFNE, IFNGR1, IFNGR2, IGIP, IKBKB, IKBKE, IL13RA2, IL15, IL15RA, IL16, IL17RB, IL17RD, IL1A, IL1B, IL1RAP, IL32, IL33, IL6, IL6R, IL7R, IMPA2, INHBA, INO80D, INSIG1, INTS6, INTS8, IRAG1, IRAK2, IRAK3, IRF1, IRF2, IRS1, IRS2, ITGA1, ITGA4, ITGA5, ITGB8, ITPR2, ITPRID2, ITPRIP, JADE1, JAK2, JMY, JPH2, JUN, JUNB, KANK1, KANSL1, KAT6B, KBTBD6, KCNA3, KCNJ8, KCNK6, KCTD5, KDELR3, KDM6B, KIAA0513, KIAA0825, KIAA1217, KIAA1958, KIF13A, KIF26B, KIFBP, KIZ, KLF12, KLF5, KLF9, KLHL24, KLHL5, KRT33A, KRT33B, KRT34, KRTAP1-5, KYNU, LACC1, LACTB2, LAMA4, LAMB3, LAP3, LARP4, LCP1, LDB1, LDB2, LIF, LIPG, LITAF, LMOD1, LPAR1, LRCH1, LRCH2, LRIF1, LRIG1, LRIG3, LRP6, LRRC2, LRRC37A2, LRRC49, LRRC59, LRRC8B, LTV1, LURAP1L, LUZP1, LXN, LYN, LYPLAL1, LYRM4, MACO1, MAF, MAFF, MAGI3, MAK16, MAML2, MAMLD1, MAN1C1, MAP1A, MAP2K3, MAP3K12, MAP3K3, MAP3K4, MAP3K5, MAP3K8, MAP4K5, MARCHF3, MARK3, MARVELD1, MASTL, MBNL2, MBOAT1, MCC, MCM6, MCTP1, MCU, MDFIC, MEGF9, MEIS2, METAP1, METRNL, METTL1, MFSD2A, MGLL, MICAL3, MICB, MINDY2, MIS12, MITF, MLKL, MLLT10, MMD, MMP1, MMP10, MMP12, MMP3, MOSPD1, MOSPD2, MPZL1, MRPL32, MRTFB, MSC, MSL1, MT1A, MT1B, MT1E, MT1F, MT1G, MT1H, MT1M, MT1X, MT2A, MTCL1, MTF1, MTSS1, MTSS2, MX1, MX2, MXD1, MYB, MYBL1, MYLIP, MYO10, MYO9A, MYOCD, NAA15, NAB1, NAIP, NAMPT, NAPG, NAV2, NAV3, NBN, NCEH1, NCOA2, NCOA7, NCR3LG1, NDNF, NECAP1, NECAP2, NEDD1, NEDD4L, NEURL1B, NEXN, NFATC1, NFE2L3, NFIB, NFKB1, NFKB2, NFKBIA, NFKBIB, NFKBIE, NFKBIZ, NFYB, NGF, NHS, NIBAN1, NID2, NIFK, NINJ1, NKX3-1, NLN, NMI, NNMT, NOC3L, NOCT, NOLC1, NOP58, NPAS2, NR1D1, NR1D2, NR2F1, NR2F2, NR3C1, NR4A2, NR4A3, NRAS, NRG1, NRIP1, NRP2, NSUN2, NUAK1, NUAK2, NUB1, NUDCD1, NUMA1, NUMBL, NUP188, NUP58, NUP62, NUS1, OAS1, OAS2, OAS3, OASL, OFD1, OGFRL1, OLR1, OPTN, OR56B1, OSBPL3, OSER1, OSGIN2, OSR2, OTUD4, OTULINL, OXR1, OXTR, P2RX7, PALM2AKAP2, PANK3, PANX1, PAPPA, PAQR7, PARP12, PARP14, PARP8, PARP9, PATL1, PBDC1, PBX3, PCDH18, PCGF5, PCNX1, PCYOX1, PDCD1LG2, PDCD4, PDCD5, PDE12, PDE3A, PDE4B, PDE5A, PDE7B, PDGFRB, PDK2, PDK4, PDP2, PDPN, PELI1, PER3, PGAP1, PHACTR1, PHF11, PHF20L1, PHLDA1, PHLDB2, PI4K2A, PIAS3, PIGA, PIGV, PIK3R1, PIK3R3, PIM2, PIP4K2B, PIP5K1A, PLA1A, PLA2G4A, PLAG1, PLAGL1, PLAGL2, PLAT, PLAUR, PLEKHA5, PLEKHG1, PLK2, PLK3, PLPP1, PLSCR1, PMAIP1, PML, PMP22, PNPLA8, PNPT1, PNRC2, POFUT3, POGLUT1, POLR1F, POLR3D, POMP, POPDC2, POU2F2, PPA1, PPFIBP2, PPP1R15B, PPP1R18, PPP1R3C, PPP3CC, PPP4R2, PPP4R4, PPRC1, PRDM1, PRICKLE1, PRICKLE2, PRIM1, PRIMPOL, PRKD3, PRRC2C, PRRG4, PRRX2, PRSS12, PSEN1, PSMA3, PSMA6, PSMB8, PSMB9, PSMD11, PSME2, PSTPIP2, PTCH1, PTGER2, PTGES, PTGFR, PTGIS, PTGS2, PTPN1, PTPN12, PTPN13, PTPN2, PTX3, PUM3, PXN, QKI, RAB21, RAB23, RAB8B, RAP2C, RASA2, RASAL2, RASGEF1B, RASGRP1, RASL11A, RASSF5, RASSF8, RBBP8, RBM47, RC3H2, RCAN1, RCOR3, RECK, REL, RELA, RELB, RERE, REV3L, RFXAP, RGL1, RGS2, RHOBTB1, RHOBTB3, RHOG, RIGI, RIN2, RIPK2, RLF, RND3, RNF114, RNF144B, RNF145, RNF19A, RNF19B, RNF24, ROCK2, RSAD2, RSPO3, RTP4, RUFY3, RUNX1T1, RYBP, SAMD4A, SAMD4B, SAMD9, SAMD9L, SAP30, SAT1, SCAF4, SCAI, SCML1, SCN8A, SDC4, SDCBP, SDE2, SEC14L2, SEC23B, SEC23IP, SEC24A, SECISBP2L, SELE, SELENOI, SEMA6A, SERPINB2, SERPINB8, SERPINE1, SERPINE2, SERTAD4, SESN3, SETBP1, SETDB2, SFPQ, SFXN3, SH2B3, SH3D19, SH3PXD2B, SHB, SHQ1, SIAH2, SIK3, SIN3A, SIPA1L2, SIRPA, SIX2, SLC11A2, SLC12A7, SLC15A3, SLC16A1, SLC16A6, SLC18B1, SLC19A2, SLC1A1, SLC1A5, SLC22A3, SLC22A4, SLC25A27, SLC25A28, SLC25A33, SLC25A36, SLC25A37, SLC2A1, SLC2A12, SLC2A6, SLC30A7, SLC33A1, SLC38A1, SLC38A2, SLC39A14, SLC39A8, SLC40A1, SLC41A2, SLC43A1, SLC43A2, SLC43A3, SLC44A2, SLC71A1, SLC7A1, SLC7A14, SLC7A2, SLC7A5, SLC9A6, SLCO3A1, SLCO5A1, SLFN11, SLFN12, SLFN5, SMAD3, SMAD6, SMAD7, SMAD9, SMC3, SMC5, SMG7, SMIM13, SMN1, SMPDL3A, SMS, SMURF1, SMURF2, SNAP25, SNAPC1, SNCAIP, SNN, SNRPA1, SNX2, SOCS2, SOCS5, SOD2, SORT1, SP100, SP110, SP140L, SPAG1, SPATA13, SPATA25, SPEF2, SPEN, SPICE1, SPRED1, SPRY4, SPTLC2, SQOR, SRFBP1, SRGAP1, SRGAP2, SRGN, SRP19, ST3GAL1, STARD4, STARD9, STAT1, STAT5A, STC1, STC2, STEAP1, STEAP1B, STEAP2, STIM2, STK38, STK4, STK40, STX11, STX12, SULT1C4, SUSD6, SYDE2, TAB2, TAB3, TAF13, TAP1, TAP2, TAPBP, TAS2R3, TASOR2, TBC1D1, TBC1D19, TBC1D2, TBC1D4, TBC1D9, TBK1, TBX3, TCEAL1, TCF21, TCIM, TCP11L2, TENT5A, TET1, TFAP2C, TFPI2, TGFB3, TGS1, TIAM2, TIFA, TIGD2, TIMM17A, TJP2, TLCD1, TLE1, TLE4, TLR3, TLR4, TMEFF1, TMEM106A, TMEM131L, TMEM165, TMEM171, TMEM185A, TMEM200B, TMEM39A, TMEM63B, TMF1, TMOD1, TNC, TNFAIP2, TNFAIP3, TNFAIP6, TNFAIP8, TNFRSF10B, TNFRSF11B, TNFRSF19, TNFRSF1B, TNFSF10, TNFSF13B, TNFSF15, TNIP1, TNIP3, TNS2, TOB1, TOP1, TOX, TP53BP2, TP53INP1, TPST1, TRAF1, TRAF3, TRAF3IP2, TRAFD1, TRAM2, TRIB1, TRIM21, TRIM25, TRIM36, TRIM56, TRIM59, TRIM8, TRIP10, TRPA1, TRPC4, TSLP, TSPAN5, TTL, TUBB2A, TULP3, TUT7, TWIST1, TXNIP, TXNRD1, TYW5, UAP1, UBASH3B, UBE2E1, UBE2L6, UBE2Z, UBR1, UGCG, UGP2, USP12, USP13, USP15, USP18, USP38, USP42, USP54, UTP3, UTP4, UXS1, VANGL1, VASN, VAV2, VCAM1, VGLL3, VNN1, VSTM4, VXN, WARS1, WASHC4, WEE1, WNK1, WTAP, XAF1, XBP1, XRN1, YPEL2, YPEL3, ZBED8, ZBTB16, ZBTB21, ZBTB38, ZBTB4, ZC2HC1A, ZC3H12A, ZC3H12C, ZC3HAV1, ZCCHC2, ZDHHC7, ZEB2, ZFP36L2, ZFPM2, ZHX3, ZMYM3, ZNF215, ZNF217, ZNF248, ZNF267, ZNF280D, ZNF292, ZNF462, ZNF521, ZNF608, ZNF618, ZNF844, ZNFX1, ZPR1, ZSWIM4, ZZZ3
Column: Table_11.XLSX-Sheet1-TABLE_S11_Differentially_expressed_transcripts_in_cervical_stromal_fibroblasts_treated_with_P4_IL-1β_or_P4_alone_for_4_hrs
Caption: expression, we compared the P4 and IL-1β + P4 treatment groups (Figure 3F and **Supplementary Table S11**)  Click here for additional data file

Genes (9): ALDH1A3, CRISPLD2, FKBP5, HSD11B1, IRAK3, MMD, PLPP3, PPP4R4, SLC39A8
Column: fgene-11-00883.nxml--Gene_symbol
Caption: either treatment were found to have roles in mitigating inflammation based on literature review (**Table 1**)  Characteristics of transcripts induced by both P4 and IL-1β based on microarray profilingALDH1A3CRISPLD2FKBP5HSD11B1IRAK3MMDPLPP3PPP4R4SLC39A8

Genes (50): ABHD5, ABI3BP, ADAMTS1, ADH1B, ALDH1A3, ASPM, CCL2, CDKL1, CFD, CHRM2, COL8A1, CRISPLD2, DACH1, DKK1, DRAM1, EGR1, ENDOD1, ENPP1, ESR1, F2RL2, FBN2, FKBP5, GBP4, HSD11B1, HSPA2, HSPB8, IMPA2, IRAK3, LAMA3, MMD, MMP3, MSC, MYOCD, OMD, PLPP3, PLXDC2, PPP4R4, PRLR, RASL11A, RUBCNL, SLC39A8, SLC7A14, SORT1, SPARCL1, TENM4, TNFSF15, TXNIP, UACA, VCAM1, ZBTB16
Column: Table_5.XLSX-Sheet1-TABLE_S5_Differentially-expressed_genes_analyzed_by_microarray_in_cervical_fibroblasts_stimulated_with_progesterone_for_4_hrs
Caption: only 52 genes, 34 of which were upregulated and 18 downregulated (Figure 2E and **Supplementary Table S5**)  Click here for additional data file

Genes (29): ARID3A, E2F1, ELF5, FEV, FOXD1, FOXF2, FOXI1, FOXO3, HNF4A, HOXA5, INSM1, IRF1, IRF2, JUN, MEF2A, NFATC2, NFKB1, NKX3-1, NR2F1, PPARG, REL, RELA, RREB1, SP1, SPI1, SRF, SRY, STAT1, TEAD1
Column: Table_4.XLSX-Sheet1-Unnamed_4
Caption: the IRF1 and IRF2 matrices, STAT (i.e., the STAT1 and STAT3 matrices), and AP1 (**Supplementary Table S4**)  Click here for additional data file

Genes (37): ABI3BP, ADH1B, CFD, COL8A1, ENDOD1, ENPP1, GASK1B, GK, GK5, HBEGF, HMCN1, HSD11B1, IL1B, IL1RAPL1, IL6, IMPA2, INHBA, IRAK3, ITGA11, ITPRIP, KRT34, LAMA3, MAP7, MMP10, MYBL1, NR4A2, OMD, POLR1F, PRLR, PXK, SORT1, SPARCL1, STC1, TENM4, TMEM171, TXNIP, UGP2
Column: Table_10.XLSX-Sheet1-Table_S10_Comparison_of_differentially_expressed_transcripts_in_cervical_stromal_fibroblasts_with_P4_IL-1β_or_IL-1β_alone_for_4_hrs
Caption: downregulated by combined IL-1β + P4 treatment relative to IL-1β alone (Figure 3B and **Supplementary Table S10**)  Click here for additional data file

Genes (88): ACTN4, ARID3B, ARNT, ATF4, BCL3, BCL6, CARM1, CDKN2C, CEBPA, CEBPD, CNOT7, CREB1, CREBBP, CTNNB1, DACH1, DAXX, DDIT3, ECSIT, EGR1, EIF4E, EIF4G2, EP300, EPAS1, ETS2, EZH2, FOS, FOXL2, FOXO1, GFI1, GPS2, HIF1A, HMGB1, HOXB7, IFI16, IRF1, IRF3, IRF5, IRF6, IRF7, JUN, JUNB, KLF2, MEOX2, MSC, MTPN, NCOA1, NCOA3, NEUROG1, NFATC1, NFATC2, NFKB1, NFKBIA, NFKBIE, NKX2-3, NOTCH1, NR1H2, NUPR1, PDX1, PIAS4, PML, POU5F1, PPRC1, PRDM1, RBPJ, RCAN1, REL, RELA, RELB, RORC, RPSA, RSF1, SMARCA4, SP1, STAT1, STAT2, STAT3, STAT4, TCF7L2, TFAP2A, TGIF1, TP53, TP63, TRIM24, TSC22D1, TSC22D3, XBP1, ZFP36, ZNF217
Column: Table_3.XLSX-Sheet1-TABLE_S3_Predicted_upstream_regulator_activation_status_as_determined_by_Ingenuity_Pathway_Analysis_in_cervical_stromal_fibroblasts_stimulated_with_IL-1β_for_4_hrs
Caption: (IRFs), activator protein-1 (AP-1) subunits, and Forkhead box (FOX) transcription factors, among many others (**Supplementary Table S3**)  Click here for additional data file

Genes (1239): AADAT, ABCC1, ABCC5, ABHD10, ABHD4, ABI3BP, ABTB2, ACKR4, ACO1, ACSL3, ACSL4, ACSL5, ACSS3, ACYP1, ADAM17, ADAMTS1, ADAMTS4, ADAMTS5, ADCY9, ADM, AFAP1, AFF4, AFG2B, AGO1, AGTR1, AHNAK2, AHR, AJUBA, AKAP19, AKAP8L, AKAP9, AKTIP, ALAS1, ALCAM, ALDH1A3, ALDH3A2, ALG2, ALPK2, AMPD3, ANGPT1, ANGPTL1, ANKLE2, ANKMY2, ANKRA2, ANKRD36C, ANKRD50, ANKS1A, APC, APOBEC3G, APOL1, APOL2, APOL3, APOL6, APOLD1, APOO, APPL2, ARHGAP18, ARHGAP20, ARHGAP21, ARHGAP23, ARHGAP24, ARHGAP29, ARHGAP31, ARHGAP35, ARHGEF2, ARID4A, ARL13B, ARL17A, ARL4D, ARL5B, ARMC9, ARMCX1, ARRB1, ARRDC3, ARSJ, ASAP1, ASAP2, ASF1A, ASPM, ASXL3, ATF3, ATOSA, ATP11C, ATP13A3, ATP2B1, ATP8B1, AUH, AXIN2, B3GNT5, B4GALT1, B4GALT5, BACH1, BAG2, BAZ1A, BBLN, BCL10, BCL2, BCL2A1, BCL9, BCOR, BDKRB1, BDKRB2, BEST1, BHLHE41, BICRAL, BID, BIRC2, BIRC3, BLTP3A, BLZF1, BMAL2, BMI1, BMP2, BMPER, BPGM, BTAF1, BTG1, BTG3, BTN2A1, BTN3A3, C18orf54, C1QTNF1, C21orf91, C3, C5orf15, C6orf132, C6orf62, CADM1, CALHM2, CAMK1D, CAMK1G, CAMK2G, CAPRIN2, CARD6, CARHSP1, CASP10, CASP2, CASP3, CASP4, CASP7, CBLB, CBR3, CCDC14, CCDC50, CCDC71L, CCDC82, CCL1, CCL11, CCL13, CCL2, CCL20, CCL5, CCL7, CCL8, CCN2, CCN4, CCND3, CCNJ, CCNL1, CCNT1, CD248, CD274, CD38, CD44, CD47, CD58, CD82, CD83, CDC14A, CDC42EP3, CDC42SE2, CDCA7L, CDIN1, CDK12, CDK17, CDK6, CDKL1, CDKN2B, CEBPD, CELF1, CEMIP2, CEP120, CEP126, CEP162, CEP350, CEPT1, CFB, CFLAR, CGNL1, CH25H, CHD1, CHD9, CHI3L2, CHIC2, CHRM2, CHST11, CHST15, CITED2, CKS2, CLDN1, CLDN11, CLEC2B, CLIC4, CLIC6, CMPK2, CNN2, COG3, COL14A1, COL4A1, COL5A2, COL8A1, COQ10B, COTL1, COX17, CPEB4, CPED1, CPNE8, CREB3L1, CREBRF, CRISPLD2, CROT, CSF1, CSF3, CSPG4, CSRNP2, CSRNP3, CSRP2, CTPS2, CTSS, CTTNBP2, CX3CL1, CXCL1, CXCL10, CXCL11, CXCL2, CXCL3, CXCL5, CXCL6, CXCL8, CYGB, CYLD, CYP2R1, CYP51A1, CYP7A1, CYP7B1, DACH1, DAPK2, DAXX, DBT, DCAF5, DCBLD1, DCLRE1A, DCN, DCP1A, DCP1B, DCUN1D5, DDB2, DDX18, DDX21, DDX60, DDX60L, DENND2B, DENND4A, DENND5A, DGKE, DGKH, DGKI, DHRS3, DHX36, DHX58, DICER1, DIO2, DIP2C, DISP1, DKK1, DLC1, DMXL2, DNAJA1, DNAJB5, DNAJB9, DNAJC3, DNMBP, DOCK10, DOCK11, DPY19L4, DRAM1, DST, DTX2, DTX3L, DUSP1, DUSP16, DUSP5, DUSP6, EAF1, EBLN2, EDA2R, EDEM3, EDNRB, EEF1AKMT3, EEF2K, EEIG2, EFNA4, EFNB1, EGFR, EGLN1, EGR1, EHBP1, EHD1, EIF1B, EIF2AK3, EIF5, ELF3, ELL, ELOVL5, ELOVL7, EML4, EMP1, EMX2, ENC1, ENTPD7, EPB41, EPB41L4A, EPG5, EPHB3, EPSTI1, ERAP1, EREG, ERN1, ERRFI1, ESPL1, ESR1, ETF1, ETS1, ETV1, ETV6, EXT1, EYA1, F2R, F2RL2, FADS3, FAM117B, FAM124A, FAM171A2, FAM171B, FAM217B, FAM241A, FAS, FAT4, FAXDC2, FBLN1, FBXL20, FBXO31, FGF10, FGF2, FGF5, FHL2, FIGN, FILIP1, FKBP5, FKBP7, FLRT3, FLVCR2, FMN2, FMNL3, FMO1, FNDC3B, FOCAD, FOSL1, FOXC1, FOXL2, FOXP2, FRK, FRMD4A, FRMD6, FST, FSTL3, FUT8, FZD4, G0S2, GAB1, GABPB1, GABRA2, GARRE1, GAS1, GBP1, GBP2, GBP3, GBP4, GBP5, GBP7, GCH1, GCLC, GEM, GFPT2, GJA1, GJD3, GK, GK5, GLCCI1, GLI3, GLIS2, GLT8D2, GLTP, GNA14, GNG2, GNL3, GNPDA2, GPD2, GPR135, GPR84, GPRC5B, GPSM2, GPX8, GRIA3, GSAP, GTF2A1L, GTF2B, GTPBP4, GUCY1A2, GUCY1B1, H1-4, H2AC13, H2AC6, H2AC8, HAS2, HBEGF, HDAC5, HDX, HEATR6, HECTD2, HECW2, HEG1, HELZ2, HERC1, HERC5, HERC6, HERPUD1, HIBCH, HIF1A, HIPK2, HIVEP1, HIVEP2, HIVEP3, HK2, HLTF, HMCN1, HMGCR, HMGCS1, HOXA10, HOXA11, HOXA13, HS3ST3B1, HSD11B1, HSPA13, HSPA1A, HSPA1B, HSPH1, HTR2B, HYCC1, ICAM1, ICOSLG, ID3, ID4, IER3, IER5, IER5L, IFI30, IFI35, IFI44, IFI44L, IFI6, IFIH1, IFIT1, IFIT2, IFIT3, IFIT5, IFNAR1, IFNAR2, IFNGR1, IFNGR2, IGIP, IKBKE, IL13RA2, IL15, IL15RA, IL17RB, IL17RD, IL1A, IL1B, IL1RAP, IL1RAPL1, IL32, IL33, IL6, IL7R, INAFM2, INHBA, INO80D, INSIG1, INTS6, INTS8, IRAG1, IRAK2, IRAK3, IRF1, IRF2, IRF2BPL, IRS2, ITFG2, ITGA1, ITGA11, ITGA3, ITGA4, ITGA5, ITGA6, ITGB8, ITPR2, ITPRID2, ITPRIP, JAK2, JARID2, JMY, JPH2, JUN, KANK1, KANSL1, KAT6B, KBTBD6, KCNA3, KCTD5, KDELR3, KDM6B, KIAA0513, KIAA0825, KIAA1217, KIF13A, KIFBP, KIT, KIZ, KLF12, KLF5, KLF9, KLHL24, KMT5A, KRT33A, KRT34, KRTAP1-5, KYNU, LACC1, LAMA4, LAP3, LARP4, LCP1, LDB1, LDB2, LIF, LIPG, LITAF, LMO7, LPAR1, LPAR3, LPCAT2, LRCH1, LRCH2, LRIF1, LRIG1, LRIG3, LRP6, LRRC1, LRRC2, LRRC37A2, LRRC49, LRRC59, LRRC8B, LTV1, LURAP1L, LUZP1, LXN, LYN, LYRM4, MACF1, MACO1, MAF, MAFF, MAGI3, MAK16, MAML2, MAMLD1, MANSC1, MAP1A, MAP3K12, MAP3K4, MAP3K5, MAP3K8, MAP4K5, MARCHF3, MARF1, MARK3, MBD5, MBNL2, MBOAT1, MCC, MCM6, MCTP1, MCU, MDGA1, MEIS2, METAP1, METRNL, METTL1, MFSD2A, MGAT2, MGLL, MIA3, MICAL3, MICB, MINDY2, MIS18BP1, MITF, MKX, MLKL, MLLT10, MMD, MMP1, MMP10, MMP12, MMP16, MMP3, MOB3B, MOB3C, MOSPD1, MOXD1, MPZL1, MRFAP1L1, MRPL32, MRTFB, MSC, MSL1, MT1A, MT1B, MT1E, MT1F, MT1G, MT1H, MT1M, MT1X, MT2A, MTCL1, MTF1, MTSS1, MTSS2, MTUS1, MX1, MX2, MXD1, MYB, MYBL1, MYO10, NAA16, NAB1, NAIP, NAMPT, NAP1L3, NAPG, NARS2, NAV2, NAV3, NBN, NCEH1, NCOA2, NCOA7, NCR3LG1, NECAP2, NEDD1, NEDD4L, NEFM, NEURL1B, NEXN, NFATC1, NFATC2, NFE2L3, NFIB, NFKB1, NFKB2, NFKBIA, NFKBIB, NFKBIE, NFKBIZ, NFYB, NGF, NHS, NIBAN1, NID2, NIFK, NINJ1, NKTR, NKX3-1, NMI, NNMT, NOC3L, NOCT, NOLC1, NOP58, NPAS2, NPC1, NR1D1, NR1D2, NR2F1, NR3C1, NR4A2, NR4A3, NRAS, NREP, NRG1, NRIP1, NRP2, NSUN2, NUAK1, NUAK2, NUB1, NUDCD1, NUMA1, NUMB, NUMBL, NUP188, NUP58, NUP62, NUS1, NXPH3, OAS1, OAS2, OAS3, OASL, OGFRL1, OGT, OLR1, OMD, OPTN, OSBPL10, OSER1, OSGEPL1, OSGIN2, OSR2, OTUD4, OXR1, OXTR, P2RX7, PALM2AKAP2, PANK3, PANX1, PAPPA, PAQR7, PARP12, PARP14, PARP2, PARP8, PATL1, PBX1, PBX3, PCDH18, PCDH7, PCGF5, PCMTD2, PCNX1, PCNX2, PDCD1LG2, PDCD5, PDE12, PDE3A, PDE4B, PDE5A, PDE8A, PDF, PDGFRB, PDK2, PDK4, PDP2, PDPN, PELI1, PER3, PGAP1, PHACTR1, PHF11, PHLDA1, PHLDA2, PI4K2A, PIAS3, PIERCE2, PIGA, PIGV, PIK3R1, PIK3R3, PIM2, PIP4K2B, PIP5K1A, PKIA, PLA1A, PLA2G4A, PLAG1, PLAGL1, PLAT, PLAUR, PLCE1, PLEKHA5, PLEKHG1, PLEKHH2, PLK2, PLK3, PLPP3, PLSCR1, PLXDC2, PMAIP1, PML, PMM2, PMP22, PNPLA8, PNPT1, PNRC1, PNRC2, POFUT3, POGLUT1, POLR1F, POMP, POPDC2, POU2F2, PPA1, PPARD, PPFIA2, PPFIBP1, PPIF, PPP1R15B, PPP1R18, PPP1R3C, PPP3CC, PPP4R2, PPP4R4, PPRC1, PRDM1, PRICKLE1, PRICKLE2, PRIM1, PRIM2, PRKD3, PRLR, PRMT1, PRRC2C, PRRG4, PRRX2, PRSS12, PSEN1, PSIP1, PSMA3, PSMA6, PSMB8, PSMB9, PSTPIP2, PTCD2, PTGER2, PTGES, PTGS2, PTPN1, PTPN12, PTPN13, PTPN2, PTX3, PUM3, PXK, PXN, PYGL, QKI, RAB21, RAB8B, RARB, RASA2, RASAL2, RASGEF1B, RASGRP1, RASL11A, RASSF5, RASSF8, RBM47, RC3H2, RCAN1, RCAN2, RCOR3, RECK, REL, RELA, RELB, RERE, RESF1, REV3L, RFXAP, RGS2, RHOBTB1, RHOG, RIGI, RIN2, RIOK1, RIPK2, RIPOR2, RLF, RND3, RNF114, RNF144B, RNF145, RNF19A, RNF19B, RNF24, RNPC3, ROCK2, RSAD2, RSPO3, RSRP1, RTKN2, RTP4, RUFY3, RUNX1T1, RYBP, S100A3, SAMD4A, SAMD4B, SAMD9, SAMD9L, SAP30, SAT1, SCAF4, SCAI, SCN2A, SDC4, SDCBP, SDE2, SEC14L2, SEC23B, SEC23IP, SEC24A, SECISBP2L, SELE, SELENOI, SELENOP, SEMA6A, SERPINB2, SERPINB8, SERPINE1, SERPINE2, SERTAD4, SERTM2, SESN3, SETBP1, SETDB2, SFPQ, SFRP1, SGK1, SH2B3, SH3BGRL2, SH3PXD2B, SHB, SHISAL1, SHPRH, SHQ1, SIAH2, SIK3, SIN3A, SIPA1L1, SIRPA, SIX2, SLC11A2, SLC12A7, SLC15A3, SLC16A1, SLC16A6, SLC16A7, SLC18B1, SLC19A2, SLC22A3, SLC22A4, SLC25A27, SLC25A28, SLC25A36, SLC25A37, SLC2A1, SLC2A12, SLC2A6, SLC30A7, SLC33A1, SLC38A1, SLC38A2, SLC39A10, SLC39A14, SLC39A8, SLC40A1, SLC41A2, SLC43A1, SLC43A2, SLC43A3, SLC6A6, SLC71A1, SLC7A1, SLC7A14, SLC7A2, SLC7A5, SLC9A6, SLC9A7, SLCO3A1, SLFN11, SLFN12, SLFN5, SMAD6, SMAD7, SMAD9, SMARCA2, SMC3, SMIM13, SMN1, SMPDL3A, SMS, SMURF1, SMURF2, SNAP25, SNAPC1, SNCAIP, SNN, SNRPA1, SNX18, SNX2, SOAT1, SOCS5, SOD2, SP100, SP110, SP140L, SPAG1, SPARCL1, SPEN, SPIN4, SPRY1, SPRY4, SPTLC2, SQOR, SRFBP1, SRGAP1, SRGAP2, SRGN, SRP19, SRSF12, SSBP2, ST3GAL1, STARD4, STAT1, STAT3, STAT5A, STC1, STEAP1, STEAP1B, STEAP2, STIM2, STK38, STK4, STK40, STX11, STX12, SULT1C4, SUSD6, SYDE2, SYNE1, SYPL2, SYT11, SYTL5, TAB2, TAB3, TAF13, TAP1, TAP2, TAPBP, TASOR2, TBC1D19, TBC1D4, TBK1, TBX3, TCAF1, TCAIM, TCF21, TCF7L2, TCIM, TCP11L2, TENM4, TENT5A, TFAP2C, TFPI2, TIAM2, TIFA, TJP2, TLCD1, TLE1, TLR3, TLR4, TMED5, TMEFF1, TMEM106A, TMEM106B, TMEM119, TMEM131L, TMEM165, TMEM171, TMEM200A, TMEM200B, TMEM35A, TMEM39A, TMEM63B, TMF1, TMOD3, TMX1, TNC, TNFAIP2, TNFAIP3, TNFAIP6, TNFAIP8, TNFRSF10B, TNFRSF11B, TNFRSF19, TNFSF10, TNFSF13B, TNFSF15, TNIP1, TNIP3, TNS2, TNS3, TOGARAM1, TOP1, TOR1AIP1, TOX, TP53BP2, TP53INP1, TPST1, TRAF1, TRAF3, TRAF3IP2, TRAFD1, TRAM2, TRIB1, TRIB2, TRIM2, TRIM21, TRIM36, TRIM38, TRIM47, TRIM56, TRIM59, TRIM8, TRIP10, TRPA1, TRPC4, TSHZ1, TSLP, TSPAN5, TTC3, TTC39B, TUBB2A, TULP3, TUT4, TUT7, TWIST2, TXNRD1, UACA, UAP1, UBASH3B, UBE2E1, UBE2E3, UBE2L6, UBE2Z, UBR1, UFSP2, UGCG, UGP2, UHRF2, USP12, USP13, USP18, USP38, USP42, USP54, UTP4, UXS1, VASN, VAV2, VCAM1, VNN1, VSTM4, VWA5A, VXN, WARS1, WASHC4, WDR41, WEE1, WLS, WTAP, XAF1, XBP1, XRN1, XYLT1, YLPM1, YPEL2, ZBED5, ZBED8, ZBTB21, ZBTB38, ZBTB4, ZC2HC1A, ZC3H12C, ZC3HAV1, ZCCHC17, ZCCHC2, ZDHHC7, ZDHHC9, ZEB2, ZFP14, ZFP36L2, ZFPM2, ZHX3, ZMYM3, ZNF215, ZNF217, ZNF248, ZNF267, ZNF280D, ZNF292, ZNF436, ZNF462, ZNF480, ZNF521, ZNF600, ZNF608, ZNF618, ZNF70, ZNF740, ZNF800, ZNF844, ZNFX1, ZZZ3
Column: Table_9.XLSX-Sheet1-TABLE_S9_Differentially_expressed_transcripts_in_cervical_stromal_fibroblasts_co-incubated_with_P4_and_IL-1b_for_4_hrs
Caption: considerable: 889 genes exhibited induced expression, while 504 showed diminished expression (Figures 3A–C and **Supplementary Table S9**)  Click here for additional data file

Paper: PMC7517718 (part 1 of 2)
